Gene lists read by software from the paper's tables and supplementary files (Rummagene). Names were converted to human gene symbols, whatever the organism studied; row order is not kept.

Genes (11): C4A C9 PLAC8 C12orf57 C3 SUPT20H C7 BBS9 C6 C2 C5
Column: mmc2.xlsx-Scatter_Mode-Unnamed_8; mmc2.xlsx-Fluorescence_Mode-Unnamed_8; mmc2.xlsx-ANtibody-Unnamed_8

Paper: PMC11002672
